Gene lists read by software from the paper's tables and supplementary files (Rummagene). Names were converted to human gene symbols, whatever the organism studied; row order is not kept.

Genes (5): RANBP2 RANGAP1 SIRT2 SIRT6 UBE2I
Column: 41467_2024_47095_MOESM1_ESM.pdf-15-siRNA_morpholino_MO_target_genes

Genes (18): ACTB DNMBP FOXO1 FOXO3 GAPDH LMNB1 PIAS3 POU5F1 RANBP2 RANGAP1 SIRT1 SIRT2 SIRT6 SIRT7 SUMO1 TUBB3 UBA2 UBE2I
Column: 41467_2024_47095_MOESM1_ESM.pdf-17-Antibodies

Genes (137): ADAMTS10 ADNP AHNAK ALCAM ANK2 ANKRD33B AP1AR APC ARF4 ARID4B ARMCX4 ATOSB ATP1B1 ATP6V1G1 BAIAP3 BRPF1 BTG1 CACUL1 CCAR1 CCDC174 CCNT2 CCT6A CDC50A CIC CTSL CYTH2 DAGLB DCLK1 DHX9 DIS3 DMAP1 DNAJC27 DOLPP1 DTL DYRK1B EGLN2 EIF3J EP300 EPC1 EPCAM FAF2 FAM133B FAM53C FBXW11 GCLC GOLGB1 GRHL2 HMGN1 HSP90AA1 HSPA13 HSPA1B INTS6L ISL1 ITGB8 JADE2 JMJD1C KANSL1 KBTBD2 KCNC3 LARP7 LEF1 LRP2 LTN1 LUC7L2 METTL1 MNT MRS2 MXD1 MYADM NOLC1 NQO1 NUP153 OGA OSBP OSGEP PAF1 PARD6B PBDC1 PCBP2 PCDHAC1 PER1 PI4K2A PIP4P1 PLPP2 POGLUT1 PRAG1 PRDM4 PRKCG PRKRIP1 PSAT1 PTPN14 RBM15 RBM39 RELB RFX2 RGS2 RIOK2 RPS6KA5 RYR1 SALL3 SAMD4A SENP2 SERPINB8 SGSM2 SLC35A2 SP2 SPAG1 SRSF10 SUCO TBC1D23 TDG TEF TENT5B TLE4 TMED5 TMEM126B TMEM41B TMEM9B TNFRSF19 TOR1AIP1 TP53I3 TRAF4 UBP1 UPF3B UPP1 USP1 YPEL5 ZBTB35 ZBTB43 ZC3H15 ZC3H4 ZDHHC6 ZHX1 ZNF441 ZNF708 ZNF721 ZNF800
Column: 41467_2024_47095_MOESM4_ESM.xlsx-CxR_4c4h37c2h_4c4h-geneid; 41467_2024_47095_MOESM4_ESM.xlsx-CxR_4c4h37c2h_4c4h-gene_name

Genes (90): ABR ACACA ASAP3 BAZ2A BCAR3 BCORL1 C12orf76 C1RL CARD8 CBX5 CCDC136 CCDC77 CDK13 CELF5 CKAP2L DAPK1 DIAPH3 DOP1B EFNB1 ERN1 EVI5 FAM222B FKBP14 FRYL FXR2 GAB2 GARNL3 GAS2L3 GPR63 GTF2IRD1 GTSE1 HERC4 JAK3 KCNK12 KCTD1 KIAA0586 LENG9 MAGEF1 MAGI3 MAST1 ME2 MIB1 MUC3A N4BP2L2 NBR1 NELFA NUDCD1 OPHN1 ORC2 OSGEPL1 P2RY1 PABPC5 PALM PAWR PCMTD1 PDE5A PEX2 PIF1 PMS1 POFUT3 PRICKLE3 PRKD2 PTCD2 PWWP2A RAB5B RAP2A RASA1 RIMS3 RPRD1A SCAI SGO2 SLC45A4 SPC24 SPTLC2 TAF5 TENM3 TESK2 TFB1M UBE4B WDR89 ZBED8 ZBTB3 ZBTB33 ZCCHC24 ZCCHC7 ZNF133 ZNF391 ZNF493 ZNF525 ZNF718
Column: 41467_2024_47095_MOESM4_ESM.xlsx-CxR_4c4h_4c4h37c2h-geneid

Genes (91): ABR ACACA ASAP3 BAZ2A BCAR3 BCORL1 C12orf76 C1RL CARD8 CBX5 CCDC136 CCDC77 CDK13 CELF5 CKAP2L DAPK1 DIAPH3 DOP1B EFNB1 ERN1 EVI5 FAM222B FKBP14 FRYL FXR2 GAB2 GARNL3 GAS2L3 GPR63 GTF2IRD1 GTSE1 HERC4 HOMEZ JAK3 KCNK12 KCTD1 KIAA0586 LENG9 MAGEF1 MAGI3 MAST1 ME2 MIB1 MUC3A N4BP2L2 NBR1 NELFA NUDCD1 OPHN1 ORC2 OSGEPL1 P2RY1 PABPC5 PALM PAWR PCMTD1 PDE5A PEX2 PIF1 PMS1 POFUT3 PRICKLE3 PRKD2 PTCD2 PWWP2A RAB5B RAP2A RASA1 RIMS3 RPRD1A SCAI SGO2 SLC45A4 SPC24 SPTLC2 TAF5 TENM3 TESK2 TFB1M UBE4B WDR89 ZBED8 ZBTB3 ZBTB33 ZCCHC24 ZCCHC7 ZNF133 ZNF391 ZNF493 ZNF525 ZNF718
Column: 41467_2024_47095_MOESM4_ESM.xlsx-CxR_4c4h_4c4h37c2h-gene_name

Paper: PMC10991392
